Paper: PMC9761406
Source: Rummagene, which extracts columns of genes from supplementary tables. Genes are given as human symbols even where the study used another organism, and not in the table's order.

Column: v1.xml--Transcription_factor
Genes (9): CREB1, ETS2, GATA1, NR4A1, POU2F1, SMAD3, STAT3, STAT6, TBX21
